Paper: PMC8946851
Source: Rummagene, which extracts columns of genes from supplementary tables. Genes are given as human symbols even where the study used another organism, and not in the table's order.

Column: biosensors-12-00181.nxml--Code
Caption: during the investigation to find the optimum parameters that produced the best polymer coating (**Table 1**)  Microfluidics parameters for PDDMA coating and characterization results with DLSF1F2F3F4F5F6F7F8F9F10F11F12F13
Genes (10): ATP5PF, F8, F2, F12, F7, F3, F10, F11, F9, F5
